Paper: PMC7366751
Gene lists read by software from the paper's tables and supplementary files (Rummagene). Names were converted to human gene symbols, whatever the organism studied; row order is not kept.

Column: CNS-26-804-s002.xlsx-Sheet1-biomarker
Caption: and neutrophils. The specific markers used for the immune cells are listed in File **S2**  File S2  Click here for additional data file
Genes (16): ADGRE2, ARG1, CD14, CD163, CD33, CD3E, CD4, CD8A, CEACAM8, CLEC10A, CSF1R, ELANE, FOXP3, MRC1, MSR1, NCAM1

Column: CNS-26-804-s001.xlsx-Sheet1-HCK
Caption: To thoroughly understand PARP9‐related inflammatory activities, seven clusters containing 104 genes (File **S1**)  File S1  Click here for additional data file
Genes (21): AIF1, C1QA, C1QB, CCR1, CD163, DOCK2, FCER1G, HCK, IFI30, ITGB2, LAIR1, LAPTM5, LST1, MNDA, MS4A4A, MS4A6A, RNASE6, SLC7A7, SLCO2B1, TFEC, TYROBP

Column: CNS-26-804-s001.xlsx-Sheet1-lgG
Caption: To thoroughly understand PARP9‐related inflammatory activities, seven clusters containing 104 genes (File **S1**)  File S1  Click here for additional data file
Genes (9): IGDCC3, IGSF1, IGSF11, IGSF21, IGSF22, IGSF5, IGSF6, IGSF8, ISLR2

Column: CNS-26-804-s001.xlsx-Sheet1-Interfern
Caption: To thoroughly understand PARP9‐related inflammatory activities, seven clusters containing 104 genes (File **S1**)  File S1  Click here for additional data file
Genes (9): IFI44, IFI44L, IFIT1, IFIT3, MX1, OAS1, OAS2, OAS3, RSAD2

Column: CNS-26-804-s001.xlsx-Sheet1-LCK
Caption: To thoroughly understand PARP9‐related inflammatory activities, seven clusters containing 104 genes (File **S1**)  File S1  Click here for additional data file
Genes (31): ARHGAP15, CCL5, CCR2, CCR7, CD2, CD3D, CD48, CD53, CORO1A, CSF2RB, FGL2, GMFG, GZMA, GZMK, HCLS1, IL10RA, IL2RG, IL7R, INPP5D, IRF8, KLRK1, LCK, PIK3CD, RAC2, SAMSN1, SELL, SELPLG, SH2D1A, SLA, SLAMF1, STAT4

Column: CNS-26-804-s001.xlsx-Sheet1-MHCⅠ
Caption: To thoroughly understand PARP9‐related inflammatory activities, seven clusters containing 104 genes (File **S1**)  File S1  Click here for additional data file
Genes (7): HFE, HLA-A, HLA-B, HLA-C, HLA-E, HLA-F, HLA-G

Column: CNS-26-804-s001.xlsx-Sheet1-MHCⅡ
Caption: To thoroughly understand PARP9‐related inflammatory activities, seven clusters containing 104 genes (File **S1**)  File S1  Click here for additional data file
Genes (17): CD74, HLA-DMA, HLA-DMB, HLA-DOA, HLA-DOB, HLA-DPA1, HLA-DPB1, HLA-DQA1, HLA-DQA2, HLA-DQB1, HLA-DQB2, HLA-DRA, HLA-DRB1, HLA-DRB3, HLA-DRB4, HLA-DRB5, PTPRC

Column: CNS-26-804-s001.xlsx-Sheet1-STAT1
Caption: To thoroughly understand PARP9‐related inflammatory activities, seven clusters containing 104 genes (File **S1**)  File S1  Click here for additional data file
Genes (6): CXCL10, CXCL11, CXCL9, GBP1, STAT1, TAP1
